Source: Rummagene, which extracts columns of genes from supplementary tables. Genes are given as human symbols even where the study used another organism, and not in the table's order.

Genes (821): AAMDC, ABCA4, ABCB9, ABCC3, ABCC6, ABHD13, ABI1, ABLIM1, ABR, ACACB, ACOX2, ACOXL, ACSL5, ACTL6A, ADAMTS12, ADAMTSL3, ADAP2, ADARB2, ADCY1, ADCY9, ADGRA3, ADGRE2, ADK, AFAP1, AGAP1, AGBL4, AKAP9, ALG1, ALG14, ALPK1, AMPH, ANK3, ANKHD1, ANKHD1-EIF4EBP3, ANKMY1, ANKS1A, ANO7, AOPEP, AP4M1, APBA2, APBB3, AQP11, ARFGEF1, ARHGAP10, ARHGEF3, ARID4B, ARIH2, ARMC10, ARPC1A, ARPC1B, ASB4, ASB5, ASCC1, ASCC3, ASIC2, ASNS, ASZ1, ATAD2B, ATCAY, ATF7IP, ATG13, ATG7, ATP10B, ATP11A, ATP5MF, ATP5MF-PTCD1, ATP8A1, ATP9A, ATP9B, ATXN7L1, AVIL, AZGP1, AZIN1, B3GNT2, B4GALNT3, BAIAP2L1, BAZ2B, BCAS3, BCR, BET1, BHLHA15, BICDL1, BIVM-ERCC5, BOD1L1, BRAT1, BRI3, BUD31, C10orf71, C2CD2L, C2orf69, CA10, CABP1, CACNA1A, CACNA1D, CADM1, CALCR, CALN1, CAMKMT, CARF, CARM1, CASD1, CAST, CATSPERD, CBLC, CBLN4, CCDC102B, CCDC178, CCDC18, CCDC7, CCDC85C, CCDC88C, CCND3, CDC37L1, CDC42, CDCP1, CDH18, CDH2, CDHR2, CDK17, CDK19, CDKAL1, CDKL5, CELF1, CELF4, CEP162, CEP350, CFAP52, CFAP95, CFL1, CHCHD3, CHLSN, CHMP3, CHRAC1, CHRNA10, CHRNA6, CHST11, CHST9, CIP2A, CKAP4, CLCN1, CLEC16A, CLEC1B, CLHC1, CLIC6, CLIP1, CLMP, CLNS1A, CLP1, CLSTN2, CLYBL, CNNM2, CNPY4, CNTNAP2, CNTRL, COBLL1, COG5, COL1A2, COL25A1, COL5A2, COPS2, COPS6, COQ8B, CPLANE1, CPLX1, CPSF4, CPT1C, CR1, CRHR1, CRK, CRTC1, CSMD1, CTBP2, CTDSP2, CTNNA2, CTNNA3, CTNNBL1, CTNND2, CUX1, CXorf58, CYP3A4, CYP3A43, CYP3A5, CYP3A7, CYTH1, DAAM1, DAZL, DBNDD1, DCAF6, DCC, DCPS, DDIT3, DDX11, DDX42, DGKB, DGKI, DHODH, DIP2A, DIP2B, DISP3, DIXDC1, DLG2, DLX5, DLX6, DMD, DMXL1, DNAAF4, DNAAF8, DNAH17, DNAJB11, DNAJC18, DNPH1, DOCK10, DOK5, DOK6, DPAGT1, DPF3, DPP6, DPYSL2, DRG2, DSCAM, DTNA, DUSP28, DYNC1I1, DYNLRB1, E2F2, ECT2L, EDA, EDAR, EDC3, EDNRA, EDRF1, EFCAB14, EFNA2, EGFLAM, EGFR, EIF4E3, ELF1, ELMO1, EMG1, EMILIN2, ENAM, ENPEP, ENTPD3, ERAP1, ERCC5, ESR1, ETNK2, ETV4, EVC2, EVL, EXD3, EXOC4, EYS, FAAH, FAM168A, FAM169A, FAM184B, FAM221A, FANCC, FANCD2OS, FARP1, FBLN2, FBLN5, FBXO24, FBXO27, FCGRT, FECH, FER1L6, FGD5, FHIT, FIP1L1, FMNL2, FN1, FNBP1L, FNDC3B, FRAS1, FRMD5, FRY, FUT5, FUT8, FYTTD1, GABBR2, GABPB1, GAL3ST4, GALNT13, GALNTL5, GATAD2A, GBE1, GDAP2, GDPGP1, GEN1, GFOD1, GFRA1, GJC3, GLDC, GNAL, GNG11, GNG2, GNG7, GNGT1, GOLGA3, GOLGA7, GOLPH3, GOT2, GPC2, GPC6, GPHN, GRID1, GRID2, GRIN2A, GRIP1, GRM7, GSR, GTPBP10, GUCY2F, HAMP, HAUS1, HECTD2, HEPH, HEXB, HIF3A, HM13, HMCN1, HMG20A, HOOK2, HORMAD1, HS6ST3, HSDL2, IARS1, IFT80, IGF1R, IGF2BP1, IGSF11, IKZF4, IL16, IL40, IMMP2L, INIP, INPP4B, INPP5A, INSR, IPO11, IQCH, ITGA9, ITGB7, ITPK1, ITSN1, JARID2, JCHAIN, JHY, KCNA1, KCNC2, KCNIP4, KCNMB2, KIAA0825, KIAA1217, KIF16B, KLF3, KLHL18, KMT2A, KPNA2, KPNA7, KSR1, L1TD1, L3MBTL3, LAMA1, LAMTOR4, LARGE1, LCA5, LETM2, LMNB1, LMTK2, LMX1A, LRBA, LRP1B, LRRC3B, LRRC49, LRRFIP2, LSM14A, LTBP4, MACROD2, MAGED1, MAOA, MAP2, MAP2K2, MAP2K6, MAP3K13, MAPK14, MAPRE2, MAPT, MARCHF3, MAST4, MBD2, MBLAC1, MCEE, MCM6, MCM7, MCMDC2, MED24, MED27, MEF2A, MEGF6, METTL8, MFSD2B, MGAT5, MGRN1, MINDY4B, MLH1, MN1, MNT, MOK, MPHOSPH9, MPRIP, MR1, MRAS, MRPS9, MSN, MTARC1, MTHFD1L, MTHFSD, MTMR10, MTMR14, MTR, MTRFR, MUC17, MX1, MYBPC1, MYEOV, MYH11, MYH14, MYO16, MYO1E, MYO3B, NACC2, NAT10, NCEH1, NCOA2, NDN, NEBL, NECTIN2, NEDD4L, NEK4, NFIC, NHSL2, NIBAN3, NLRP2, NLRP9, NNMT, NNT, NOL8, NOS1, NOVA2, NPAS3, NPIPB2, NPR1, NPTX2, NSG2, NSMCE2, NTM, NTRK1, NTRK2, NUP188, NXPH1, OCIAD1, OCM2, OLA1, OPCML, OPLAH, OR2AE1, OSBPL6, OSBPL8, PAAF1, PACRGL, PACS1, PADI4, PAK4, PALM2AKAP2, PAPPA2, PARD3, PARD6G, PARP15, PATJ, PCDH11X, PCDH15, PDAP1, PDE10A, PDE4D, PDK4, PDZD2, PEG10, PEPD, PFN2, PGM5, PGR, PHACTR1, PHKG1, PIAS2, PIBF1, PICALM, PID1, PIEZO2, PIGL, PIGX, PIK3R1, PILRB, PIP5K1B, PLA2G6, PLCB1, PLEKHA6, PMFBP1, PMM2, PMPCB, PNKD, PNPO, POGLUT2, POLD1, POLD3, POLH, POLR1F, POMT1, PON1, PON2, PON3, POU2F1, POU6F2, PPCDC, PPFIA2, PPIP5K1, PPM1H, PPP1R16A, PPP1R9A, PPP3R1, PRDM5, PRELID2, PREP, PRKAG2, PRKAR2A, PRKAR2B, PRKCE, PRKD1, PRPSAP1, PRR5L, PRUNE2, PSG11, PSMB5, PSMD1, PSTPIP2, PTBP2, PTCD1, PTDSS2, PTH2R, PTPRD, PTPRG, PTPRJ, PTPRO, PTPRU, PUS1, PVRIG, PWWP3A, PXYLP1, PYGL, PYY, QRICH1, QRSL1, QTGAL, RAB3C, RAB5IF, RAB7A, RAB8B, RAD51B, RAD52, RALGAPA2, RALY, RAP1A, RASGRF1, RBBP9, RBM26, REN, RFC5, RGS12, RHBG, RHOBTB2, RHOQ, RIMBP2, RIOX2, RNF103-CHMP3, RNF128, RNF220, ROBO2, ROCK2, ROR2, RORB, RPA3, RPH3AL, RPL23A, RPRD1B, RPS10, RPS10-NUDT3, RRP7A, RS1, RSRC1, RTF1, RTN4RL1, RUNX1, RUVBL2, RYR3, SAMD4B, SAR1B, SASH1, SATB2, SAV1, SAXO5, SCAF1, SCML4, SDC2, SDHAF3, SDHAF4, SEC23B, SEL1L2, SEM1, SEMA4A, SEMA6D, SENP7, SERAC1, SFMBT2, SGCE, SGCZ, SGO1, SH3GL2, SH3GL3, SH3KBP1, SHANK2, SHB, SHQ1, SIGLEC5, SIK3, SIL1, SIPA1L3, SIRT1, SKA2, SLC17A5, SLC22A14, SLC25A13, SLC29A4, SLC31A1, SLC35D2, SLC35F1, SLC38A10, SLC38A9, SLC44A1, SLC4A5, SLC6A9, SLC7A10, SLC7A7, SLC9A8, SLCO2A1, SLCO2B1, SLIT2, SMARCAD1, SMC5, SMC6, SMG6, SMURF1, SNRNP200, SNTB2, SNX13, SNX25, SNX29, SNX32, SORBS2, SP140, SP4, SPAG16, SPATS2L, SPC25, SPDYE3, SPIDR, SPOCK1, SPTA1, SRBD1, SSB, SSPN, ST3GAL2, ST3GAL3, STAB2, STAC, STAG2, STAG3, STAT4, STX12, STXBP1, SUFU, SUGCT, SV2B, SVEP1, SYNJ1, TAB2, TAC1, TAF6, TANGO2, TBC1D12, TBC1D14, TBC1D16, TBC1D22B, TBC1D30, TBC1D31, TBCA, TBCD, TECPR1, TECPR2, TEF, TENM4, TEX36, TFPI2, TGDS, TGIF2-RAB5IF, TGM4, THADA, THAP2, THRB, THSD4, THSD7B, TJP2, TLK2, TLN2, TMCO4, TMEM130, TMEM132B, TMEM163, TMEM179, TMEM213, TMEM266, TNFAIP6, TNIK, TNKS, TNR, TNRC6A, TNS1, TPR, TRAIP, TRAPPC14, TRAPPC9, TRIM36, TRIM4, TRO, TRPM3, TRRAP, TTC14, TTLL2, TTYH2, UBAC2, UBE2D3, UBE3D, UBR5, UEVLD, UMAD1, UNC5D, UQCRC2, USP1, USP34, USP35, USP54, USP6NL, UST, UTP4, UTP6, VEGFC, VPS33B, VSX1, VWA8, WARS2, WDCP, WDFY3, WDPCP, WDR12, WDR76, WEE1, WIPI2, WWOX, WWTR1, XIRP2, XPO6, XYLT1, YTHDC2, YY1, ZBED8L, ZBTB7A, ZDHHC14, ZDHHC9, ZEB2, ZFAND3, ZFR, ZFR2, ZFX, ZKSCAN1, ZKSCAN5, ZMYM2, ZMYND11, ZNF138, ZNF184, ZNF207, ZNF28, ZNF3, ZNF362, ZNF385B, ZNF385D, ZNF394, ZNF423, ZNF432, ZNF500, ZNF517, ZNF655, ZNF704, ZNF705G, ZNF789, ZNF804B, ZNF84, ZNRF3, ZP2, ZSCAN21, ZSCAN25
Column: Table1.XLSX-Supplementary_table_2-Unnamed_9

Genes (833): AAMDC, ABCA4, ABCB9, ABCC3, ABCC6, ABHD13, ABI1, ABLIM1, ABR, ACACA, ACACB, ACOX2, ACOXL, ACSL5, ACTL6A, ADAMTS12, ADAMTSL3, ADAP2, ADARB2, ADCY1, ADCY9, ADGRA3, ADGRE2, ADK, AFAP1, AGAP1, AGBL1, AGBL4, AKAP9, ALG1, ALG14, ALPK1, AMPH, ANK3, ANKHD1, ANKHD1-EIF4EBP3, ANKMY1, ANKS1A, ANO7, AOPEP, AP4M1, APBA2, APBB3, AQP11, ARFGEF1, ARHGAP10, ARHGEF3, ARID4B, ARIH2, ARMC10, ARPC1A, ARPC1B, ASB4, ASB5, ASCC1, ASCC3, ASIC2, ASNS, ASZ1, ATAD2B, ATCAY, ATF7IP, ATG13, ATG7, ATP10B, ATP11A, ATP5MF, ATP5MF-PTCD1, ATP8A1, ATP9A, ATP9B, ATXN7L1, AVIL, AZGP1, AZIN1, B3GNT2, B4GALNT3, BAIAP2L1, BAZ2B, BCAS3, BCR, BET1, BHLHA15, BICDL1, BIVM-ERCC5, BOD1L1, BOP1, BORCS8-MEF2B, BRAT1, BRI3, BUD31, C10orf71, C2CD2L, C2orf69, CA10, CABP1, CACNA1A, CACNA1D, CADM1, CALCR, CALN1, CAMKMT, CARF, CARM1, CASD1, CAST, CATSPERD, CBLC, CBLN4, CCDC102B, CCDC178, CCDC18, CCDC39, CCDC7, CCDC85C, CCDC88C, CCND3, CDC37L1, CDC42, CDCP1, CDH18, CDH2, CDHR2, CDK17, CDK19, CDKAL1, CDKL5, CELF1, CELF4, CELF6, CEP162, CEP350, CFAP52, CFAP95, CFL1, CHCHD3, CHLSN, CHMP3, CHRAC1, CHRNA10, CHRNA6, CHST11, CHST9, CIP2A, CKAP4, CLCN1, CLEC16A, CLEC1B, CLHC1, CLIC6, CLIP1, CLMP, CLNS1A, CLP1, CLSTN2, CLYBL, CNNM2, CNPY4, CNTNAP2, CNTRL, COBLL1, COG5, COL1A2, COL25A1, COL5A2, COPS2, COPS6, COQ8B, CPLANE1, CPLX1, CPSF4, CPT1C, CR1, CRHR1, CRK, CRTC1, CSMD1, CTBP2, CTDSP2, CTNNA2, CTNNA3, CTNNBL1, CTNND2, CUX1, CXorf58, CYFIP1, CYP3A4, CYP3A43, CYP3A5, CYP3A7, CYTH1, DAAM1, DAZL, DBNDD1, DCAF6, DCC, DCPS, DDIT3, DDX11, DDX42, DDX52, DGKB, DGKI, DHODH, DIP2A, DIP2B, DISP3, DIXDC1, DLG2, DLX5, DLX6, DMD, DMXL1, DNAAF4, DNAAF8, DNAH17, DNAJB11, DNAJC18, DNPH1, DOCK10, DOK5, DOK6, DPAGT1, DPF3, DPP6, DPYSL2, DRG2, DSCAM, DTNA, DUSP28, DYNC1I1, DYNLRB1, E2F2, ECT2L, EDA, EDAR, EDC3, EDNRA, EDRF1, EFCAB14, EFNA2, EGFLAM, EGFR, EIF4E3, ELF1, ELMO1, EMG1, EMILIN2, ENAM, ENPEP, ENTPD3, ERAP1, ERCC5, ESR1, ETNK2, ETV4, EVC2, EVL, EXD3, EXOC4, EYS, FAAH, FAM168A, FAM169A, FAM184B, FAM221A, FANCC, FANCD2OS, FARP1, FBLN2, FBLN5, FBXO24, FBXO27, FCGRT, FECH, FER1L6, FGD5, FHIT, FIP1L1, FMNL2, FN1, FNBP1L, FNDC3B, FRAS1, FRMD5, FRY, FUT5, FUT8, FYTTD1, GABBR2, GABPB1, GAL3ST4, GALNT13, GALNTL5, GATAD2A, GBE1, GDAP2, GDPGP1, GEN1, GFOD1, GFRA1, GJC3, GLDC, GNAL, GNG11, GNG2, GNG7, GNGT1, GOLGA3, GOLGA7, GOLPH3, GOT2, GPC2, GPC6, GPHN, GRID1, GRID2, GRIN2A, GRIP1, GRM7, GSR, GTPBP10, GUCY2F, HAMP, HAUS1, HECTD2, HEPH, HEXB, HIF3A, HM13, HMCN1, HMG20A, HOOK2, HORMAD1, HS6ST3, HSDL2, IARS1, IFT80, IGF1R, IGF2BP1, IGSF11, IKZF4, IL16, IL40, IMMP2L, INIP, INPP4B, INPP5A, INSR, IPO11, IQCH, IQCJ-SCHIP1, ITGA9, ITGB7, ITPK1, ITSN1, JARID2, JCHAIN, JHY, KCNA1, KCNC2, KCNIP4, KCNMB2, KIAA0825, KIAA1217, KIF16B, KLF3, KLHL18, KMT2A, KPNA2, KPNA7, KSR1, L1TD1, L3MBTL3, LAMA1, LAMTOR4, LARGE1, LCA5, LETM2, LMNB1, LMTK2, LMX1A, LRBA, LRP1B, LRRC3B, LRRC49, LRRFIP2, LSM14A, LTBP4, MACROD2, MAGED1, MAOA, MAP2, MAP2K2, MAP2K6, MAP3K13, MAPK14, MAPRE2, MAPT, MARCHF3, MAST4, MBD2, MBLAC1, MCEE, MCM6, MCM7, MCMDC2, MED24, MED27, MEF2A, MEF2B, MEGF6, METTL8, MFSD2B, MGAT5, MGRN1, MINDY4B, MLH1, MN1, MNT, MOK, MPHOSPH9, MPRIP, MR1, MRAS, MRPS9, MSN, MTARC1, MTHFD1L, MTHFSD, MTMR10, MTMR14, MTR, MTRFR, MUC17, MX1, MYBPC1, MYEOV, MYH11, MYH14, MYO16, MYO1E, MYO3B, NACC2, NAT10, NCEH1, NCOA2, NDN, NEBL, NECTIN2, NEDD4L, NEK4, NFIC, NHSL2, NIBAN3, NLRP2, NLRP9, NNMT, NNT, NOL8, NOS1, NOVA2, NPAS3, NPR1, NPTX2, NSG2, NSMCE2, NTM, NTRK1, NTRK2, NUP188, NXPH1, OCIAD1, OCM2, OLA1, OPCML, OPLAH, OR2AE1, OSBPL6, OSBPL8, PAAF1, PACRGL, PACS1, PADI4, PAK4, PALM2AKAP2, PAPPA2, PARD3, PARD6G, PARP15, PATJ, PCDH11X, PCDH15, PDAP1, PDE10A, PDE4D, PDK4, PDZD2, PEG10, PEPD, PFN2, PGM5, PGR, PHACTR1, PHKG1, PIAS2, PIBF1, PICALM, PID1, PIEZO2, PIGL, PIGX, PIK3R1, PILRB, PIP5K1B, PLA2G6, PLCB1, PLEKHA6, PMFBP1, PMM2, PMPCB, PNKD, PNPO, POGLUT2, POLD1, POLD3, POLH, POLR1F, POM121C, POMT1, PON1, PON2, PON3, POU2F1, POU6F2, PPCDC, PPFIA2, PPIP5K1, PPM1H, PPP1R16A, PPP1R9A, PPP3R1, PRDM5, PRELID2, PREP, PRKAG2, PRKAR2A, PRKAR2B, PRKCE, PRKD1, PRPSAP1, PRR5L, PRUNE2, PSG11, PSMB5, PSMD1, PSTPIP2, PTBP2, PTCD1, PTDSS2, PTH2R, PTPRD, PTPRG, PTPRJ, PTPRO, PTPRU, PUS1, PVRIG, PXYLP1, PYGL, PYY, QRICH1, QRSL1, QTGAL, RAB3C, RAB5IF, RAB7A, RAB8B, RAD51B, RAD52, RALGAPA2, RALY, RAP1A, RASGRF1, RBBP9, RBM26, REN, RFC5, RGS12, RHBG, RHOBTB2, RHOQ, RIMBP2, RIOX2, RNF103-CHMP3, RNF128, RNF220, ROBO2, ROCK2, ROR2, RORB, RPA3, RPH3AL, RPL23A, RPRD1B, RPS10, RPS10-NUDT3, RPSA2, RRP7A, RS1, RSRC1, RTF1, RTN4RL1, RUNX1, RUVBL2, RYR3, SAMD4B, SAR1B, SASH1, SATB2, SAV1, SAXO5, SCAF1, SCML4, SDC2, SDHAF3, SDHAF4, SEC23B, SEL1L2, SEM1, SEMA4A, SEMA6D, SENP7, SERAC1, SFMBT2, SGCE, SGCZ, SGO1, SH3GL2, SH3GL3, SH3KBP1, SHANK2, SHB, SHQ1, SIGLEC5, SIK3, SIL1, SIPA1L3, SIRT1, SKA2, SLC17A5, SLC22A14, SLC25A13, SLC25A53, SLC29A4, SLC31A1, SLC35D2, SLC35F1, SLC38A10, SLC38A9, SLC44A1, SLC4A5, SLC6A9, SLC7A10, SLC7A7, SLC9A8, SLCO2A1, SLCO2B1, SLIT2, SMARCAD1, SMC5, SMC6, SMG6, SMURF1, SNRNP200, SNTB2, SNX13, SNX25, SNX29, SNX32, SORBS2, SP140, SP4, SPAG16, SPATS2L, SPC25, SPDYE3, SPIDR, SPOCK1, SPTA1, SRBD1, SSB, SSPN, ST3GAL2, ST3GAL3, STAB2, STAC, STAG2, STAG3, STAT4, STX12, STXBP1, SUFU, SUGCT, SV2B, SVEP1, SYNJ1, TAB2, TAC1, TAF6, TANGO2, TBC1D12, TBC1D14, TBC1D16, TBC1D22B, TBC1D30, TBC1D31, TBCA, TBCD, TECPR1, TECPR2, TEF, TENM4, TEX36, TFPI2, TGDS, TGIF2-RAB5IF, TGM4, THADA, THAP2, THRB, THSD4, THSD7B, TJP2, TLK2, TLN2, TMCO4, TMEM130, TMEM132B, TMEM163, TMEM179, TMEM213, TMEM266, TNFAIP6, TNIK, TNKS, TNR, TNRC6A, TNS1, TPR, TRAIP, TRAPPC14, TRAPPC9, TRIM36, TRIM4, TRO, TRPM3, TRRAP, TTC14, TTLL2, TTYH2, UBAC2, UBE2D3, UBE3D, UBR5, UEVLD, UMAD1, UNC5D, UQCRC2, USP1, USP34, USP35, USP54, USP6NL, UST, UTP4, UTP6, VEGFC, VPS33B, VSX1, VWA8, WARS2, WDCP, WDFY3, WDPCP, WDR12, WDR76, WEE1, WIPI2, WWOX, WWTR1, XIRP2, XPO6, XYLT1, YTHDC2, YY1, ZBED8L, ZBTB7A, ZDHHC14, ZDHHC9, ZEB2, ZFAND3, ZFR, ZFR2, ZFX, ZKSCAN1, ZKSCAN5, ZMYM2, ZMYND11, ZNF138, ZNF184, ZNF207, ZNF28, ZNF3, ZNF362, ZNF385B, ZNF385D, ZNF394, ZNF423, ZNF432, ZNF500, ZNF517, ZNF655, ZNF658, ZNF704, ZNF705G, ZNF789, ZNF804B, ZNF84, ZNRF3, ZP2, ZSCAN21, ZSCAN25
Column: Table1.XLSX-Supplementary_table_2-Unnamed_10

Paper: PMC11043526
